Paper: PMC9112857
Gene lists read by software from the paper's tables and supplementary files (Rummagene). Names were converted to human gene symbols, whatever the organism studied; row order is not kept.

Column: Table_1.docx-1-Elisa_kits
Caption: Cycler® System (Roche, South San Francisco, CA, Canada). The primer sequences are shown in **Supplementary Table 1**  Click here for additional data file
Genes (6): BDNF, VIP, NGF, IL6, NPY, TFF2

Column: fnins-16-878541.nxml--Items
Caption: percentage of ganglia immunoreactive for PGP9.5 in the jejunum was decreased (P < 0.05, **Table 3**)  Percentage of ganglia immunoreactive for neuropeptides in the total area by immunohistochemical staining (n = 6, %).1JejunumPGP9.5SPCGRPBDNFNPYNGFColon
Genes (5): TFF2, NPY, BDNF, NGF, UCHL1
